Paper: PMC9732001
Gene lists read by software from the paper's tables and supplementary files (Rummagene). Names were converted to human gene symbols, whatever the organism studied; row order is not kept.

Column: 41598_2022_24383_MOESM2_ESM.xlsx-Sheet1-Target
Caption: the eight DEMs were identified as a non-redundant target set (Table 1; Supplementary Table **S2**)  Supplementary Table 2
Genes (744): ITGA6, NR2C2AP, GXYLT1, PFN2, TUSC2, FXYD7, MEDAG, CCR7, STX3, ZNF500, NTN4, ZBTB8B, KCNK10, NXPE3, KLHL14, RIPK1, MAP2K4, CALHM4, YBX3, LHX1, ASTE1, MSI1, TMCO5A, MTDH, CRX, NABP2, RSRP1, ADI1, CTSK, SLC24A2, SMIM17, STAT3, TRIM6, TNF, EMILIN3, JPT1, TIMM17A, ARID4A, NCK2, TYR, ZNF367, PATE3, SLC17A7, MAGEB2, ZNF740, NAGK, CDC37L1, KMT5A, TRIM14, ZNF7, PIP5KL1, AGFG2, FAM78A, CCDC60, PRND, LGALS4, ECRG4, VEGFA, VXN, KIF23, C12orf43, EGLN3, AKAP19, ZNF214, PRSS22, SPO11, PAQR6, CCNG2, HOXC8, PUS10, PVRIG, MAP3K12, TPTE2, ZNF225, MPPE1, DDX49, BTG3, RB1, GPR137B, SMAGP, ADCK1, EPOP, ZNF610, STK35, OR2T34, RBMX, TIMM23, CFL2, CAPRIN2, NAP1L1, SYDE1, MTHFSD, RGMB, DESI1, ELMOD2, LINGO2, LGALS13, EPC1, ARID4B, ZC3HAV1L, HOXB2, SLC30A3, STX18, PODXL2, WDR54, RAD54B, RNFT1, TGFBR2, PRORP, CAMTA1, TGFA, ORAI2, LGALS16, ONECUT3, HIPK3, ZFAND4, BTBD10, PRM2, PBX3, DYNC1LI2, GIPR, RAX, CROT, SPATA18, BMP7, DDIAS, BAD, IL18BP, RNF38, MAGIX, PACRGL, E2F5, SASH3, CYB5D1, LCNL1, SRD5A1, KIFC2, ENTPD4, GUCY1A1, SLC45A3, BLACAT1, CYP2W1, SPAG7, INSM2, PTK2B, HSF5, NHLRC2, AGPAT4, FBXO6, HTR1A, RPS15A, CDKN1A, CEBPB, TMEM100, POLR3G, S100A7A, PRPF40B, GATD3, SYT8, SKP2, PTCHD3, F3, DIPK1C, MRPL4, UBXN4, TP53I11, KRTAP5-11, NR4A2, CEP128, BCL2L10, PLPPR2, SLC22A9, HAUS8, TNFRSF19, APCDD1, SOWAHD, RNASE9, PDCD1LG2, BCL2, PCSK9, ACO2, VASH2, KRT76, BCKDHB, SERP1, DFFA, OAS1, PDK2, NUBPL, FTCDNL1, PARP11, RDH10, ELMO2, ASGR1, MICAL3, PFKP, CFAP161, H4C9, GADD45G, CMBL, HCRTR1, STYXL1, SDR42E1, LGSN, PON2, C5orf24, BFAR, BAMBI, SACS, PSG9, RBPMS, CCSAP, TTC9, TCF7, SEMA4B, GPR26, OS9, PTGDR2, ATP12A, MMP19, IL10RB, MIMS1, CAMK2N2, MEF2D, HSD3B7, HDAC7, PLBD2, DAB2IP, LAT2, SERF1B, SPINK13, PXK, KCTD6, PSMB5, CRIM1, PTHLH, INMT, BRMS1L, IRF9, MCM5, PLCD1, PRPF8, TUSC1, SMIM10, DBNDD2, OPCML, SPRYD4, POMGNT1, ZNF442, RNH1, SHISA9, PATE2, COPS7A, GMFB, GNG5B, TGFB1I1, ATP6V0B, SMOC1, BOLA1, TAF5, PDAP1, SULT1C4, RASD2, CDC7, FGF20, RASL11B, PGPEP1, SNN, PKD2, DCAF12, PKN2, CCDC87, UBE2D2, APP, SLC25A24, ZNF726, TLCD2, PAGR1, HTR2C, MMP3, ZFP3, HOXB13, NABP1, GATA2, GPR37L1, TMC7, MIEN1, SHISA7, C18orf32, ADAM9, VHL, MEGF8, FAM169A, OSM, H2AX, TMEM121B, ARL8A, MAP3K7CL, CDKL1, MAP2K7, CLIC4, LIN7B, C8orf33, GGACT, SRSF4, CREB1, ZNFX1, ARCN1, PRR15, SLITRK3, RGMA, LTO1, ZIM3, LASP1, PLEKHB2, RANBP10, KCTD20, MED22, ABHD14A, ADRA2B, NPAS2, PPP1R15B, ESR1, TBC1D20, HMGA2, TLR7, CORO1B, ZBED3, TREML2, RAB42, SLC66A1, ENPP5, RPP25L, MYH13, HIGD1B, COMMD6, HOXA7, MAGI1, TEX19, SEPTIN7, JAK1, SPDYE3, RBM24, CAMK2A, DLX6, ACBD4, TCF15, VPS52, MFGE8, FHL5, RASSF4, SYN3, UBC, PAX2, CRH, APPBP2, AGR2, URI1, GCFC2, PTPDC1, FBXL5, MASTL, CRYBG3, GLIS3, ERP29, ZBTB2, LIN28A, SCN8A, ZNF563, KLK12, CHRNA10, RUNX1, KCNIP2, SDC1, MYT1L, IL2RA, CMTR2, IL3, HOATZ, PFKFB3, PTEN, FGL2, NUP35, CXCL8, PTPN22, INPP5E, PRXL2B, EGR2, KIF3B, MTCP1, PDE5A, CYP2U1, ABCD4, TASOR, WSB1, EDN3, DRAM1, CHRAC1, NRGN, RBL2, DERL2, HEATR9, MAST1, SAMD12, ZCCHC8, SHC2, CRTC1, BMPR2, OAS2, MYLIP, ORC3, FAM222B, BCL2L11, HOXB7, PITX1, OSER1, ALDH1L1, CD3E, GNG5, IQCE, FICD, ZBTB7A, FGD4, UEVLD, TMEM72, MARCHF4, CRISP1, MLNR, MRPL24, EGR1, CALM1, CLEC2A, PLEKHA3, ZNF569, SV2C, TMCC1, FCHO2, ZIK1, SLC18B1, TMEM138, ERMN, PPP3R1, GPR137C, ABCG4, DPH2, LIMA1, ADRA1D, GRK2, LGALS14, CTSA, ENDOG, KRTAP5-2, DTNBP1, MEX3B, HAND1, KIAA1143, LHX9, HOXC6, DUSP2, TMEM239, BCAS3, MED31, MAP3K13, SLC25A2, NANOG, SPACA4, CREB3L1, SLC6A19, ARHGAP12, UBA1, TRNP1, TTC31, CAMK2B, EIF2D, TCF24, PTH, TMEM106B, GRAPL, ITCH, NPLOC4, UNC5B, PIN4, UGT2A2, URM1, DENND10, PRDM1, CYBRD1, SPRN, TBC1D2, TP63, IER3, CYB561D1, XRCC3, RTL1, RELL1, CCL1, TOPORS, CBLN2, PPP1CB, HCAR1, FBXO48, VIM, PPARG, UTF1, CHRM2, SGSM2, TMEM141, LMO7, SMPD3, NIPSNAP1, TRIM44, ING5, ID4, MYO3A, GDI1, PXT1, DNAJC30, SFR1, CENPQ, TMEM196, SMAD6, MED10, CCER1, CARNMT1, TLR3, STEAP1B, HBP1, MT-ATP6, MIER3, NDN, C11orf87, RNF128, KCNE5, GFRA4, TMPRSS9, TRAPPC14, NOVA2, EFHD2, HOXA9, ELP1, KRT15, MSC, TMOD2, CTDSPL, RHOC, AGTR2, PLXNA2, SCARF1, ADORA1, GNB3, CXCL6, TPST2, ATXN7L3, RNF41, DCTN4, ZNF800, PLA2G2C, POLR3H, NEURL4, GLS, MAP2K1, KLHL2, KAT5, S100P, LTAP1, STK17B, CMKLR2, BANF1, ATP1A2, MIEF1, ANKS4B, SAXO6, ZNF275, C14orf180, MAP3K2, PDE6D, CRP, B4GALT6, VAMP2, EPHA4, MCC, RRAGD, LRRC10, ARMC7, SAPCD1, KDM6B, PLA2G15, CABCOCO1, GJD3, PRKAR1B, OSTN, AGAP1, LRRC49, PLSCR4, GOLGA5, ZBTB34, FBXO27, MUC21, MAPRE3, STARD4, CCND1, COX8C, RGS4, SPDYE1, MRPL43, RASSF3, MAPK4, RNF144B, PARK7, H1-7, GOLGA7, TARBP2, EMSY, ITPRIPL2, SPIN1, BBIP1, E2F3, RIMOC1, RPP14, C19orf67, SNX27, DDX11, NKIRAS1, TBC1D17, BTN2A1, VSX1, DDHD1, REPIN1, E2F1, ATG16L1, NR4A3, BAG5, SERPINB8, E2F2, HLA-DOA, NAT16, GPR17, MICA, SLCO1A2, TMEM70, FKBP7, ZNF791, SLC45A1, E2F6, BNIP2, NECAB2, ZNF784, TRIM3, TNFRSF21, MAPK13, CLDN12, SATB1, KDM4D, MAGEH1, FGF11, PAK5, GPR6, CYP27B1, MMP24, BACE1, ISX, CALN1, PPP6R3, EZH1, RASSF8, FJX1, YKT6, HMG20B, ARPC4, ARMCX1, SIGLEC15, RPN1, HARS1, TFRC, ZNF322, ADAMTS13, ZIM2, THRSP, PRRG2, PROP1, SQSTM1, ALKBH6, XBP1, MAP3K21, OR51E2, RTL4, S1PR1, DPY19L4, BCL6, LDOC1, ZNF566, PROX1, ZNF544, EPM2A, MATN1, MTERF1, GOLGA7B, FYCO1, AK8, EPYC, VLDLR, TCF23, EFCAB6, ISLR, VTI1A, NCOA3, COL10A1, RAB22A, FAM219B, CLIP4, FOXJ3, DBT, GPHA2, PURA, MT-ND4L, CD69, PRRG1, PKIA, LOXL3, RIDA, EMCN, UBL4B, DDX6, SORD, AKTIP, JPH3, ZBTB26, POU2F1, SLC25A40, MIGA1, SEC61G, VPS4A, MRFAP1, CAMK2N1, HMGA1, RUFY2, ZSWIM3, IL6, DTD1, ANKRD52, CACNG8, ZNF23, APH1A, SERF1A
